Gene lists read by software from the paper's tables and supplementary files (Rummagene). Names were converted to human gene symbols, whatever the organism studied; row order is not kept.

Genes (291): ABCA1, ABCB1, ABCC8, ABCG2, ABL1, ACE, ACHE, ACKR3, ADCYAP1, ADORA1, ADORA2A, ADORA3, ADRA1A, ADRA1D, ADRA2A, ADRA2B, ADRB1, ADRB2, AGTR1, AKR1B1, AKR1C3, AKT1, ALK, ALOX5, ANO1, AR, ASIC1, ASIC3, ATP1A1, ATP4A, ATP6V1B2, AURKA, AVPR1A, BCL2, BIRC2, BIRC5, BLK, BRAF, CA1, CA12, CACNA1B, CACNA1C, CACNA1D, CACNA1S, CACNA2D1, CASR, CATSPER1, CCL2, CCR5, CDK1, CDK2, CDK4, CETP, CFTR, CHAT, CHRM1, CHRM2, CHRM3, CHRNA1, CHRNA2, CHRNA4, CKAP5, CNR1, COMT, CRBN, CSF1R, CSK, CSNK2A1, CTSA, CTSD, CYP11A1, CYP17A1, CYP19A1, CYP2B6, CYP2J2, CYP3A4, CYSLTR1, DAGLA, DDC, DHFR, DHODH, DPP4, DPYD, DRD1, DRD2, EDNRA, EGFR, EGLN1, EGLN3, ELANE, EP300, ERBB2, ESR1, ESRRA, F10, F2, F2R, FDPS, FFAR1, FGFR1, FKBP1A, FLT1, FLT3, FLT4, FOLR1, FURIN, GAA, GABBR1, GABRA1, GANAB, GGCX, GJE1, GLRA1, GNRHR, GPRC6A, GRIA1, GRIN2A, GRIN2B, GSK3B, HCAR1, HCAR2, HCN1, HDAC1, HDAC10, HDAC6, HDAC9, HIF1A, HMGCR, HPD, HRAS, HRH1, HRH2, HRH3, HSD3B2, HSP90AA1, HTR1A, HTR1B, HTR2A, HTR2B, HTR3A, HTR4, HTR6, IDO1, IGF1R, IL1B, IMPDH1, JAK1, JAK2, JAK3, KCNA10, KCNA5, KCNA7, KCNH1, KCNH2, KCNJ8, KCNK2, KCNK3, KCNQ1, KDR, KEAP1, KIF11, KIT, MAOA, MAOB, MAP2K1, MAPK1, MAPK11, MAPK14, MDM2, MET, MLNR, MME, MMP7, MMP9, MPL, MRGPRX1, MTNR1A, MTOR, MTR, MTTP, MUC5AC, NFE2L2, NISCH, NOS2, NPC1L1, NPR1, NR1H4, NR1I2, NR1I3, NR3C1, NR3C2, ODC1, OPRM1, OXTR, P2RX4, P2RY12, PARP1, PDE11A, PDE1A, PDE2A, PDE3A, PDE4A, PDE4B, PDE4D, PDE5A, PF4, PGR, PIK3CA, PIK3CD, PLG, PLK1, PPARA, PPARD, PPARG, PPIA, PRKAA1, PRKCA, PRSS1, PRTN3, PSEN1, PSMB5, PSMB8, PTAFR, PTGER1, PTGER2, PTGFR, PTGS1, PTGS2, RARA, REN, RET, ROCK1, RRM1, RYR1, S1PR1, SCN10A, SCN1A, SCN2A, SCN4A, SCN5A, SCN9A, SELP, SERPINC1, SIGMAR1, SIRT1, SLC12A1, SLC12A2, SLC12A3, SLC18A1, SLC22A6, SLC29A1, SLC46A1, SLC5A1, SLC6A1, SLC6A15, SLC6A2, SLC6A3, SLC6A4, SLCO1B1, SLCO1C1, SMO, SRD5A1, SRD5A2, SYK, TAAR1, TACR1, TBXAS1, TGFBR1, THRA, TLR7, TLR8, TNNC1, TOP1, TOP2A, TPO, TPSAB1, TRPA1, TRPM2, TRPV1, TSPO, TUBA1A, TUBB, TUBB1, TYMS, TYR, UCP2, VDR, VKORC1, XDH, XIAP, XPO1
Column: 41598_2020_58438_MOESM2_ESM.xlsx-1_363-drug_screening_data-Unnamed_15
Caption: to prior screening assays, in four basal-like PDXs (HCI01, UCD52, WHIM2, WHIM30) (Supplementary File **S2**)  Supplementary File S2

Genes (70): ABCG2, ABL1, ADORA3, ADRB1, AGTR1, AKR1C3, ALK, ATP1A1, BCL2, BIRC2, BIRC5, BRAF, CA1, CACNA1B, CACNA1D, CASR, CDK1, CNR1, CSF1R, CYP2B6, CYP2J2, CYP3A4, CYSLTR1, EGFR, ESR1, FGFR1, FKBP1A, FLT1, FLT3, FLT4, GGCX, HMGCR, HRH1, HSP90AA1, HTR1A, HTR2A, KCNA5, KCNA7, KCNQ1, KDR, KEAP1, KIF11, KIT, MAP2K1, MAPK14, MDM2, MET, MPL, MRGPRX1, MTOR, MTTP, NR3C1, P2RX4, PIK3CA, PPARG, PPIA, PSMB5, PSMB8, SLC29A1, SLC6A4, SYK, TNNC1, TOP1, TOP2A, TRPM2, TUBB, VDR, XDH, XIAP, XPO1
Column: 41598_2020_58438_MOESM2_ESM.xlsx-176_drugs_selected_for_TNBC-Target
Caption: to prior screening assays, in four basal-like PDXs (HCI01, UCD52, WHIM2, WHIM30) (Supplementary File **S2**)  Supplementary File S2

Paper: PMC6992640
